Gene lists read by software from the paper's tables and supplementary files (Rummagene). Names were converted to human gene symbols, whatever the organism studied; row order is not kept.

Genes (8): C12orf57, C6, C5, C7, C3, C2, C9, C4A
Column: ijerph-19-16857.pdf-5-Unnamed_0; ijerph-19-16857.pdf-6-Unnamed_0

Paper: PMC9778662
